Paper: PMC11081543
Gene lists read by software from the paper's tables and supplementary files (Rummagene). Names were converted to human gene symbols, whatever the organism studied; row order is not kept.

Column: medi-103-e38008.nxml-Table_1-Mapped_genes
Genes (13): ABCB10, ARL15, CDC123, CDKAL1, ERLIN1, FTO, GCKR, MACF1, SAMM50, SUGP1, SYN2, TCF7L2, ZMIZ1

Column: medi-103-e38008-s011.docx-0-GENE; medi-103-e38008-s011.docx-0-SYMBOL
Genes (27): APOC1, APOE, ARL15, BPTF, CDKAL1, COL27A1, GATAD2A, HMGA2, INTS8, KCNQ1, LRRC14, LRRC24, MAU2, NDUFAF6, P2RX4, PNPLA3, RECQL4, SAMM50, SEC16B, SNRPD2, SUGP1, TCF7L2, TIMP4, TM6SF2, TOMM40, ZMIZ1, ZNF101

Column: medi-103-e38008-s016.xlsx-Table_S4_eQTL-gene; medi-103-e38008-s016.xlsx-Table_S4_eQTL-symbol; medi-103-e38008-s017.docx-0-ENSG; medi-103-e38008-s017.docx-0-symbol; medi-103-e38008-s017.docx-0-hgnc_symbol
Genes (76): ABCC2, ANK1, ARHGAP39, ATP13A1, ATRAID, BLOC1S2, BMP8A, CAD, CAMK1D, CCDC61, CDC123, CDKAL1, CENPW, CFAP418, COMMD5, CORO2A, CPA5, CPSF1, CWF19L1, DHTKD1, DMPK, DMWD, DNMBP, EMILIN1, ETFA, GATAD2A, GIPR, GMIP, GPAA1, GPAT4, HPCAL4, INTS8, ISL2, KHK, KIFC2, KRTCAP3, LPAR2, LRRC14, MAU2, NDUFA13, NDUFS4, NECTIN2, NRBP1, NUDT5, NUP133, PABPC4, PARVB, PEAK1, PKD2L1, PLEC, PLEKHF2, PPIF, PPM1G, PPP1R16A, RFXANK, RPL8, SAMM50, SCAPER, SEC61A2, SLC4A1AP, SLC5A6, SNRPD2, SYMPK, TBC1D2, TONSL, TP53INP1, TSPAN3, TSSK6, UPF2, VPS28, YJEFN3, ZNF14, ZNF16, ZNF34, ZNF486, ZNF517
